Paper: PMC7131892 (part 2 of 222)
Gene lists read by software from the paper's tables and supplementary files (Rummagene). Names were converted to human gene symbols, whatever the organism studied; row order is not kept.

Column: NIHMS1554664-supplement-Sup_DataSet_5.xlsx-GO_ADHD-Unnamed_20
Caption: top of the list by performing an incremental enrichment analysis (Methods, see Supplementary Data 4–**5**)  Supplementary Data 5 Gene ontologies of brain disorder risk genes based on cMAGMA
Genes (211): ABCG8, ABL1, ADCY5, AHR, ALKBH8, AP3D1, APOA4, APOH, ARC, ARPC3, ATP6V0E1, B4GALT2, BAX, BMP4, C14orf39, CAB39, CACNA1D, CADPS2, CAMK2B, CAMSAP1, CAPN3, CARD9, CASP8, CD320, CDC42, CDIP1, CDKN2A, CELF4, CHRM1, CHST8, CHUK, COG4, COL11A1, COL19A1, COL5A1, CSNK2A1, CTRC, CUL1, CYP3A4, DAG1, DDX25, DNMT3B, DONSON, DRD2, DRD4, DSTYK, EFNA5, EIF3A, ELL2, EPHA6, EPM2AIP1, ESR1, EXOC1, FAS, FDX1, FGF8, FGFBP3, FGFR1, FOXH1, GABRB1, GCLM, GNAL, GNAO1, GNGT1, GNMT, GOSR1, GRM3, GSK3A, HBG1, HCLS1, HECTD1, HES1, HIF1A, HNRNPU, HOOK3, HPS6, HSP90AA1, HSP90AB1, HSPA5, IFNG, IL10, ISYNA1, KCNE3, KCNN3, KIDINS220, KLF1, KMO, LHB, LIN28A, LMNB1, MAPK3, MAPKAPK5, MAPT, MAST2, MEN1, MET, METAP2, METTL21C, MMP14, MRAP2, MRGBP, MRPL43, MSX2, MT3, MTERF4, MYL12A, MYOCD, NEDD4L, NFATC2, NIPBL, NKAIN1, NLE1, NLRP3, NR3C1, NRIP1, NRXN2, NSL1, NTN1, NUFIP2, OR10H2, OR5AK2, OVOL1, PABPC1, PARP9, PCDHA6, PCGF3, PCM1, PDE6A, PELI1, PHKB, PHOSPHO1, PIK3C2G, PIK3CB, PIK3R2, PIN1, PITX2, PLA2G3, PLA2G6, PLCB3, PLEKHA1, POLR2B, POPDC1, POU1F1, POU2F1, PPP1R12A, PPP3CA, PSMD8, PSRC1, RAB27A, RAB27B, RAG1, RANBP1, REST, RHOA, RNF4, RPE65, RPL35, SEMA3A, SETX, SH3GL2, SLC17A7, SLC27A5, SLC33A1, SLC38A1, SLC6A9, SLC7A10, SLC8B1, SLIRP, SMARCA2, SMARCB1, SMARCD3, SNRPB2, SNW1, SORT1, SP140, SPARC, SPCS2, SPDL1, SPI1, SRF, SSB, STAU1, STK4, STOM, STUB1, SUGP1, TEP1, TERF1, TIMM9, TKFC, TMED1, TMED7, TMUB1, TNFSF4, TNN, TNNC1, TP73, TRAF3, TRAF4, TRIM13, TRIM28, TRPM3, UBE2S, USP19, USP8, WBP11, WNT5A, XPNPEP1, ZFP36, ZNF385A, ZNF593

Column: NIHMS1554664-supplement-Sup_DataSet_5.xlsx-GO_ADHD-Unnamed_21
Caption: top of the list by performing an incremental enrichment analysis (Methods, see Supplementary Data 4–**5**)  Supplementary Data 5 Gene ontologies of brain disorder risk genes based on cMAGMA
Genes (205): ACADM, ACTA1, ACTR5, ADAMTS12, ADCY3, AMH, AMIGO1, AMN, AP1G1, AP2S1, APOC3, ARC, ARHGEF5, ATP2B4, ATP6V1B1, AURKA, BCAS3, BCL2, BMP7, BRAP, CAMK2A, CAV2, CAV3, CBX5, CBX8, CDC20B, CDC42, CDC45, CDH2, CDKN1B, CDON, CENPE, CENPF, CENPM, CITED2, CLIP1, CNOT4, COL16A1, CPEB4, CPNE6, CTNNB1, CTR9, CUL7, CYP27B1, CYP3A7, DGCR8, DHDDS, DKK1, DLGAP2, DNM1L, DONSON, DRD2, DRD4, DUSP26, DYNLL1, EDNRA, ENY2, EPHB2, FBXL2, FES, FGFR1, FGFR2, FOXJ2, FOXP1, GALNT2, GATB, GBP1, GDPD5, GNA11, GNAI1, GNPNAT1, GRIK5, GUCA1B, GUCY1A2, GYS1, HAND2, HBD, HDAC1, HEYL, HMOX1, HNF4A, HOXC11, HS3ST3B1, HTR1E, HTR4, ID2, IDO1, IFT20, INS, IQCF1, IRX4, ITGA4, JOSD1, KAT2B, KAT6A, KCNMB1, KDM2B, KIF26A, KLB, KNG1, LAMB1, LEP, LFNG, LILRA4, LIN28A, LIN7C, LSM11, LSM4, LSM5, LSM8, LTK, MAP2K4, MAPK3, MAPT, MCOLN1, MECOM, MEF2A, MEF2C, MINDY1, MINPP1, MMP2, MRPL34, MYL7, NAV3, NCK2, NDNF, NFKBID, NLRX1, NOS1, NPHP4, NR1D1, NR1H3, NRP1, NRXN1, NSFL1C, NUP98, ODF2, OLFM3, OPRM1, OR5M8, OR5T3, OXCT1, PACRG, PARP16, PCDHGA2, PDE6B, PDGFB, PDGFRA, PER3, PIK3R5, PINK1, PLEKHA1, PLSCR4, PRDM16, PRELID3B, PRKAA1, PSMC6, PTGES3, RAD21, RAD51D, RAI1, RANBP1, RFFL, RINT1, RIPK3, RNF40, RPL19, RPL5, RPS6, RPS6KA2, RRP1B, SART3, SCFD1, SERINC1, SESN1, SIRT4, SLC19A1, SLC23A2, SLC25A15, SLC41A1, SNRNP70, SOS1, SPRED1, SRSF5, STAR, STX10, SUPT20H, SYNCRIP, TAF2, TBX2, TDP2, TERT, THUMPD2, TMEM131L, TNFRSF1B, TONSL, TRPC6, TUT4, USP19, USP36, WASL, WDR62, WIPF1, XCL1, ZC3H12A

Column: NIHMS1554664-supplement-Sup_DataSet_5.xlsx-GO_ADHD-Unnamed_22
Caption: top of the list by performing an incremental enrichment analysis (Methods, see Supplementary Data 4–**5**)  Supplementary Data 5 Gene ontologies of brain disorder risk genes based on cMAGMA
Genes (201): ABL1, ADCY3, ADCY8, AHR, AKT1, AKT2, ALB, ANKRD7, ANO6, APOA2, APP, ARL2BP, ARPP19, ATP2B1, ATP6V0B, ATR, BAX, BCAT1, BMP4, BMPR1B, C1QBP, CAD, CAMK2G, CASR, CAV1, CAV2, CCT4, CD27, CD320, CDC14B, CDC34, CDC7, CDX1, CHGA, CLCF1, CLIP3, CNGB1, CNIH1, CRACR2B, CRIM1, CRNKL1, CTNNB1, DCC, DLX2, DNM1, DRD3, DUSP26, DUSP6, EFHC1, EFNA1, EGR1, ELAVL1, ELL3, ENO1, EPN2, ERBB3, ERP29, ESCO2, ESR1, EXOSC10, FAT1, FGF10, FOXO3, FXYD5, GAL3ST1, GCG, GFER, GNA12, GNAZ, GNGT1, GOPC, GPR37L1, GRK7, GSK3B, HAUS4, HBB, HDAC4, HEY1, HHAT, HIF1A, HIPK2, HRG, HSP90AB1, HTRA1, HYAL3, ILF3, INPP4B, INPP5E, IRF1, JAG1, JKAMP, KANSL1, KAT8, KCNIP1, KCNMA1, KDR, KLB, KPTN, LGMN, LHX5, LIMK1, MAGOHB, MAN2A1, MAP4, MAPKAPK5, MCRS1, MESD, MINDY3, MMP9, MRPS35, MST1, MSX2, MTRFR, MYH1, MYO9A, NFKBID, NID2, NLRP7, NOS1, NPLOC4, NTRK3, NUCKS1, NUFIP1, NUMA1, OR10H3, OR10H5, OR8H1, PABPC1L, PAN2, PDE6C, PIAS1, PIK3R1, PIK3R2, PLCL2, POFUT3, POLR2D, POU1F1, PPIF, PPP1R13B, PRKAG3, PSMA3, PTX3, RAB1A, RAB3B, RAD51D, RCOR1, RELA, RGS9, RHEB, RHOBTB1, RMDN3, ROPN1B, RPL24, RPN2, RPS24, RPS6, RRP1, RWDD1, SALL1, SENP1, SEPTIN12, SF3B2, SIRT3, SIRT5, SLC17A6, SLC25A2, SLC37A2, SLFN11, SMARCD2, SMYD2, SNRPA1, SPCS3, SPI1, SPTBN1, SPTBN5, SRSF5, STAG1, STK3, STX12, TBX15, TEP1, TERT, TFRC, TIMM44, TOMM20L, TP53, TRIB1, TRIM62, TRMT10A, TSG101, TSPAN15, TULP3, TWIST1, USP13, VDR, VTN, WAC, WFDC1, WRN, XPR1, ZNF106

Column: NIHMS1554664-supplement-Sup_DataSet_5.xlsx-GO_ADHD-Unnamed_23
Caption: top of the list by performing an incremental enrichment analysis (Methods, see Supplementary Data 4–**5**)  Supplementary Data 5 Gene ontologies of brain disorder risk genes based on cMAGMA
Genes (196): ABCG1, ADA, AKAP6, AKT1, ALG2, ANO10, AP1S1, APOA1, APOBEC1, ARHGEF7, ASPM, ATP1A3, ATP2B1, BAX, BCAR1, BCL10, BCL9, BMP2, BMP4, BMPR2, CAMKMT, CARD16, CAV1, CAV3, CCL7, CCR5, CD34, CDH1, CELF1, CELF4, CENPE, CENPX, CETN3, CHEK2, CHRAC1, CIC, CITED2, CNOT6L, CNTN4, CRMP1, CTSZ, DCP2, DDX5, DHH, DHX30, DST, ELOF1, EPHA5, EPM2A, EYA2, EZR, FASLG, FBXO7, FGF8, FGF9, FKBP15, FN1, FOXF1, GALNT2, GINS1, GLMN, GNA15, GNAT1, GNAT2, GPATCH2, GPR37, GRID2, GSK3A, GUCA1C, HDAC4, HES5, HIC1, HIF1A, HIRA, HYOU1, IFIT5, IGSF9, IPO11, ISOC2, ITGAV, ITGB1BP1, JTB, JUN, KATNA1, KCNH2, KSR1, LHX3, LMBRD1, LSM4, LTBP4, MAD2L1BP, MALT1, MAP3K20, MAPK3, MAPK8, MCM10, MEF2C, METTL3, MICALL1, MRPL35, MRPS24, MUL1, MYB, MYL2, MYO3B, MYO9B, NANOG, NEK2, NEK4, NFKB1, NGB, NHERF1, NINL, NME4, NPR2, NRBF2, NRCAM, NRL, NRP1, NSA2, NSF, NTSR1, NUP43, OPRD1, OR10H2, OR11H4, OR8K5, PARP1, PARP11, PARP2, PIK3C3, PKP4, PLAT, PLCH1, PLCL1, POLR2D, POLR3A, POR, PPARD, PPIF, PRKCA, PRKCZ, PRMT5, PRPF4, PRRX1, PSMC1, PVR, RAB7A, RAPGEF1, RASGRP4, RBPJ, RFLNB, RGS2, RHOA, RNF19A, RNF26, RPL13A, RREB1, RTEL1, SALL1, SCARB1, SEC61G, SEH1L, SEPTIN12, SERP1, SESN2, SETD1A, SETD2, SIRT1, SLC17A7, SLC24A4, SLC36A1, SLC39A10, SLC7A4, SLIRP, SMAD3, SNAI1, SNRPE, SREBF1, TAF6, TGFB3, TIMM50, TMED3, TNPO2, TP53, TPST2, TRIM32, TRIM63, TRMT44, TUBE1, UBE2J1, USP25, VAMP3, WNT2, WNT5A, ZC3H12A

Column: NIHMS1554664-supplement-Sup_DataSet_5.xlsx-GO_ADHD-Unnamed_24
Caption: top of the list by performing an incremental enrichment analysis (Methods, see Supplementary Data 4–**5**)  Supplementary Data 5 Gene ontologies of brain disorder risk genes based on cMAGMA
Genes (189): ABCG2, ABRAXAS2, ADAR, ADCY9, ADD2, AGO4, AKAP8, ALG5, APOE, ARFGAP2, ARHGAP5, ARPC3, ARRB1, ART1, ATP1A3, BLM, BLOC1S2, BMP4, BMP5, BMPR1A, BRD4, BRMS1L, C6, CDC34, CDKN1B, CEACAM6, CEP44, CHCHD2, CHGA, CHMP2A, CHMP4B, CLU, COL12A1, COL2A1, CPSF6, CPTP, CREB3L1, CTRB1, CTSA, CUL1, CYP2C19, DDX17, DHX36, DLK2, DLL1, DLL4, DNAJB6, EGR1, EIF2AK1, EPB41L5, EPHB6, EPN3, FAT4, FEZF2, FGF10, FGF8, FOXJ1, FRG1, GALNT13, GALNT3, GJA1, GLRA1, GNA14, GNG5, GOLGA2, GUCY1B1, HDAC5, HIF1A, HMOX1, HSP90AA1, HTR2A, HYAL2, IFIT5, IFT25, IL15, IVD, KAT2A, KCNMB2, KCNT2, KIF2A, KXD1, LAMB1, LIG1, LMO3, MAPRE1, MCM2, MEF2A, MICU1, MLLT1, MMP9, MPST, MRPL44, MSI2, MTMR4, MYL12B, NFATC3, NFE2L1, NFKB1, NKX3-1, NOP10, NPHP4, NPLOC4, NSD3, NTN1, OPRM1, OR10H4, OR5T3, OR6B2, ORC6, PARN, PARP8, PDC, PELI1, PHB1, PHTF1, PICALM, PIH1D1, PIK3CB, PIK3CD, PIK3CG, PINK1, PIP, PIWIL1, PKP4, PLCD3, PLCD4, PLXNA2, PPIB, PPP2R5C, PRKACA, PRKAG2, PRKD2, PSMB5, PTBP2, PTPN11, PTPRS, PTTG1IP, QSOX1, RAB38, RAB7A, RASAL1, RGS4, RHO, RHOQ, RIC1, RNF24, RPL18, RPL24, RPL35, RUVBL2, SATB2, SCARB1, SEC61B, SELENOS, SEMA6A, SEPTIN7, SETMAR, SIRT2, SIX1, SLC25A1, SLC4A10, SLC7A10, SNRPA1, SNRPF, SRP19, SRSF9, STAR, STARD4, STC2, SUN2, TAF7, TARDBP, TCP1, TFPT, TMEM14A, TPGS1, TRPM7, TTBK2, UBE2L3, UBXN1, UGGT2, UIMC1, UNC45B, USP14, VCPKMT, WDR4, XRN2, ZBTB16, ZNF622

Column: NIHMS1554664-supplement-Sup_DataSet_5.xlsx-GO_ADHD-Unnamed_25
Caption: top of the list by performing an incremental enrichment analysis (Methods, see Supplementary Data 4–**5**)  Supplementary Data 5 Gene ontologies of brain disorder risk genes based on cMAGMA
Genes (186): ABCA1, ADAR, ADORA1, ADRM1, AJUBA, AKAP8, ANXA1, ARHGEF7, ASH1L, ATG7, ATP2A2, AURKA, BAP1, BECN1, BIK, BMP5, CACNG4, CAMK2A, CAMK2G, CARD11, CAV2, CDCA5, CDK14, CEP44, CEP76, CFL1, CHD4, CHST8, CLN6, COL7A1, COL9A3, CPB2, CPNE3, CSGALNACT2, CTRB2, CTSZ, CXCR4, CYLD, DDX25, DNMT3A, EGFL7, ELAVL1, EZR, FAT2, FBXL15, FGFR1, FOXF1, FXR1, GATA5, GCAT, GCK, GCN1, GLI2, GNA12, GNAI3, GNAL, GNAQ, GOLGA2, GRIA1, GUCY1A1, HDAC4, HENMT1, HIF1A, HIF1AN, HMGCL, HMGCS1, HNRNPA2B1, HRH3, HTR3C, IFIT1, IFT80, IGF1R, INHBA, KDM2B, KLK5, KMT5A, KNSTRN, LRP4, MAPK10, MAPK14, MAPK9, MAPRE2, MEN1, METTL2B, MICAL2, MICU1, MRPL47, MTERF3, MTMR3, NAA25, NACA, NBAS, NOC2L, NOP10, NPC2, NPTN, NRP1, NUCKS1, ODF2, OPN4, OR10H5, OR5D18, PARP9, PDCD10, PDE6G, PGR, PHOX2B, PIEZO1, PIK3CG, PIK3R4, PITX1, PKD2L1, PLEK, PPP2R5B, PRKD2, PRPF4, PSMA6, PYCARD, PYCR1, PYDC2, RAB29, RAD51, RAG1, RBFOX2, RC3H1, RELA, RGP1, RGS4, ROBO3, RPA3, RPL8, RPS3, RPS6, RYR1, SCARF1, SERINC3, SERPINE1, SF3A2, SIK1, SLC16A8, SLC22A8, SLC24A1, SLFN11, SMG5, SMURF2, SMYD2, SNTA1, SOX9, SPAG16, SPARC, SPIDR, SRSF9, STMN3, STUB1, SUV39H2, TCF3, TEK, TGFB3, TIPARP, TMEM33, TMEM63C, TNK2, TOB1, TRAF1, TRIM32, TRPM1, TSG101, TST, TUBA3D, TXK, TXNL4B, UCHL1, UCP1, UNC13A, USP10, VAC14, VPS35, VRK1, VTN, WASL, WIPF1, WNT1, WNT6, ZBTB7A, ZNF639, ZNHIT1

Column: NIHMS1554664-supplement-Sup_DataSet_5.xlsx-GO_ADHD-Unnamed_26
Caption: top of the list by performing an incremental enrichment analysis (Methods, see Supplementary Data 4–**5**)  Supplementary Data 5 Gene ontologies of brain disorder risk genes based on cMAGMA
Genes (180): ADCY1, ADORA1, AGO2, ALKBH1, ALOX12, AP3M2, APLP1, ARG1, ARPP19, ART5, ATF2, ATP1B3, ATP6V1D, ATXN1, BFAR, BMP2, BMP4, BMPR2, CACNG4, CAPN15, CATSPER2, CAV1, CCNH, CCR1, CD200, CEP192, CFHR2, CHADL, CHMP7, CHRM3, CKAP5, CLU, CNOT3, CNOT9, COL5A1, CREB3L1, CTDP1, CTNNB1, CXXC1, DDX17, DDX25, DGKQ, DLG1, DMRT1, DNM1, DTX1, DUS3L, ECT2, EIF3B, EIF3G, EPB41L5, EPS15, FBXL4, FOLR1, FURIN, FUT3, FZD1, FZD3, GH1, GNA12, GNAT2, GPR156, GRHL2, GRK1, GRPEL1, GZMB, HACD3, HERPUD1, HTR1A, IL10, IL23R, ING4, ISCU, ITGB7, KCNQ1, KLHDC8B, KLK6, KMT2D, LAMB1, LAMTOR1, LRP1, LRRK2, MAK16, MAPK14, MBD3, MCM2, MDFI, MEF2A, MEF2C, MET, MIER2, MIF, MIS18BP1, MMP19, MNT, MRPL44, MRPL50, MTF1, MTMR4, MTOR, MUS81, MYH2, MYO3B, MYRF, NCAM2, NEDD4, NFKB2, NOX3, NTSR1, NUCB1, OPN5, OR5K4, OTUD4, P2RX5, PARP16, PC, PCBP2, PIAS4, PIEZO1, PIH1D1, PIN1, PINK1, PLS1, POLD2, POT1, PPARGC1A, PPEF2, PPT1, PRKCA, PRKCD, PRPF40B, PSME2, PTGES3, PTH1R, PTK2B, PTPRS, RAP1A, RAP1GAP, RBM24, RBPMS, RER1, RGS2, RHOA, RPL27A, RPS24, RPS6KA5, RRN3, SLC38A2, SLC9A2, SLC9D1, SMARCB1, SMARCD2, SMG5, SNAP91, SNRPF, SNW1, SOS1, SPRED2, SRSF7, STARD5, TCERG1, TCIM, TCN2, TH, TMED5, TMEM106B, TMEM115, TMF1, TNRC6A, TRMT61A, TSC22D4, TXNL4A, USP13, VAMP4, VAX2, VPS18, WNT2B, WNT5A, ZNF385B, ZNF830

Column: NIHMS1554664-supplement-Sup_DataSet_5.xlsx-GO_ADHD-Unnamed_27
Caption: top of the list by performing an incremental enrichment analysis (Methods, see Supplementary Data 4–**5**)  Supplementary Data 5 Gene ontologies of brain disorder risk genes based on cMAGMA
Genes (176): A1BG, ABCA4, ABCG4, ACTN2, AIF1L, APOE, APTX, ARL1, ATF2, BAX, BBC3, BRD4, BRD8, CACNA1A, CANT1, CARD18, CASP8, CBY1, CCDC97, CCN2, CCP110, CD244, CDHR5, CDK5, CENPS, CFAP20, CHD4, CHST12, CLASP1, CNR1, COMT, CORO1C, CPT1A, CRB1, CYFIP2, CYP8B1, DAGLA, DDX5, DEPTOR, DERL1, DYRK1A, ECT2, EFHC1, EID1, EIF3L, EIF4H, EIF6, EPM2A, EPS8, EREG, F2RL2, FADD, FBL, FBXO24, FGF17, FOXP1, GATA2, GATA5, GBF1, GCK, GIT1, GJB2, GLE1, GLI3, GMEB2, GNA14, GNAT3, GNB1, GOLPH3, GPATCH3, GPR27, GRK4, GSK3A, HAX1, HDAC5, HSPD1, HTR1F, INPP5K, ITGA2, ITGA4, KATNA1, KCNMB3, KDELR1, KIF16B, KLF16, KNL1, LAMA1, LAPTM4B, LCMT2, LHX6, LZTS3, MAGOHB, MAP2K1, MAPK6, MAPKAPK3, MBD3, MEF2C, MIF, MMP9, MPP3, MRPL15, MTCL2, MYDGF, MYH2, MYO1B, MYO5A, NFE2L2, NKX2-2, NLRP3, NPR1, NUP98, OR11H4, OR8A1, OTUB1, PABPC1, PARP14, PAX2, PCBP4, PCK1, PFN2, PIK3CA, PIM1, PINX1, PIWIL1, PNLDC1, PPARG, PPOX, PRKD2, PRKN, PRSS1, PSAP, PSMA7, PTGDR, PYCARD, RAB27A, RAB34, RAB6A, RAB7A, RC3H1, ROBO1, RP1, RPL13A, SGO1, SLC25A4, SLC32A1, SLC3A1, SMAD4, SMC3, SOX6, SPTLC2, SREBF1, SRP68, SRSF7, ST3GAL3, STRBP, TEKT5, TEP1, TFEB, TGFB1, THRAP3, TNKS, TOR1A, TP63, TXNL4B, VMA22, VTN, WAPL, WARS1, WDR48, WDR82, WLS, WNT11, WNT4, YWHAH, ZMPSTE24, ZNHIT1

Column: NIHMS1554664-supplement-Sup_DataSet_5.xlsx-GO_ADHD-Unnamed_28
Caption: top of the list by performing an incremental enrichment analysis (Methods, see Supplementary Data 4–**5**)  Supplementary Data 5 Gene ontologies of brain disorder risk genes based on cMAGMA
Genes (165): ABL1, ABRAXAS2, ACOXL, ADAMTS2, ADCY5, ADD1, ADTRP, AHI1, AKAP9, APOC1, ARB2A, ARG1, ATP5F1B, AVP, BAIAP2L2, BBC3, BCHE, BMPR1B, BRD8, CADM4, CATSPER1, CBL, CCN1, CD59, CDC42, CDK6, CELF3, CEP152, CGNL1, CHD4, CHMP1A, CLIP1, CLTA, CLTCL1, CNOT12, COMP, COPG1, CPEB3, CRHR2, CTNNB1, CTSH, CXCL12, DAD1, DDX60, DMTN, DNM2, DSCAM, EFNB3, EIF2AK4, EIF3A, F2, FBXL15, FBXW7, FGFR1, FKBP6, FN1, FOXO1, FUT9, GATA4, GCNT2, GLI3, GNAQ, GNGT1, GRIK2, GSDME, GSN, GTSE1, GUCY2C, HBA2, HDAC1, HIF1A, HLX, HS6ST1, HTR1D, HTR1F, HTR6, IFT54, IL7R, INTS13, ITGA8, KAT2B, LHX2, MADD, MAGOHB, MAPK8, MDFIC, MEN1, MRPL24, MST1R, NFATC3, NFE2L2, NKD2, NPM2, NRCAM, NRP1, NSMF, NTNG2, NUP43, OPRL1, OR5AC2, OTUD3, P2RX7, PARP1, PARP15, PATL1, PCDH12, PEPD, PGF, PGR, PIK3C3, PLCG1, PLD4, PLG, POLE, POLR2D, POLR2F, PPAN-P2RY11, PRDM9, PRKCE, PTPRZ1, PUM2, RAC2, RBPMS, RGS8, RMDN1, RNF2, RPL38, SCN2A, SDC1, SERPINB3, SF3B1, SIN3A, SIRT1, SIRT3, SIX1, SLC25A15, SLC35C1, SLC41A1, SLC7A7, SMURF2, SNCAIP, SNW1, SNX16, SREBF1, SRP19, SRSF4, STK25, STK39, SULF1, SUPT20H, TCOF1, TFAP4, TMBIM6, TRMT61B, TRPA1, TSC1, TTPA, TXNL4A, USP14, WIPF3, WNT4, WNT8B, YKT6, ZNF385D, ZNF502

Column: NIHMS1554664-supplement-Sup_DataSet_5.xlsx-GO_ADHD-Unnamed_29
Caption: top of the list by performing an incremental enrichment analysis (Methods, see Supplementary Data 4–**5**)  Supplementary Data 5 Gene ontologies of brain disorder risk genes based on cMAGMA
Genes (164): ABL1, ACOX1, ACTR8, ADCY5, AEBP1, ANO6, APC, ARPC3, ATP7B, BCL11B, CACYBP, CASP14, CAV1, CCDC97, CDC42, CDC5L, CDH23, CHMP4B, CLASP2, CLP1, CNOT2, COG3, COL5A1, CPSF6, CRIM1, CTNNB1, DHH, DLG1, DLG2, DLK1, DNM2, DYRK2, EAF2, EED, EEF2, EFNA1, ENY2, ERBB2, ERBB3, ERO1B, FSHB, FUT2, FZD2, GAP43, GBE1, GEN1, GHRHR, GLI3, GNAI3, GNAL, GNGT2, HBG2, HDAC1, HDAC5, HES1, HMGCR, HPN, HTR1D, HTRA2, HTT, IGSF9B, INHBA, IPPK, ITGA8, IVNS1ABP, KANSL3, KATNA1, LAMP3, LHX6, LSM6, MAPK1, MAPK8, MCM6, MCRS1, MLIP, MRPL18, MRPL9, MYH8, MYO1B, MYO3B, MYO7A, NCAN, NCK2, NCKAP1L, NFE2L1, NFE2L2, NFKB1, NOD2, NOTCH1, NR1H2, NSD1, OPN1SW, OR5H2, OR6T1, OTUD7A, P2RX7, PAN3, PARP1, PDIA3, PEX14, PIK3C3, PIK3CG, PKIB, POU2F3, PRKCD, PSMA1, PTK2B, PYCARD, RAB20, RAB3A, RABL2B, RACK1, RANBP2, RASAL1, RNF4, RNF43, RNF8, RNMT, RPL4, RPL8, SCN2A, SEC23IP, SEL1L, SFPQ, SHOX2, SIN3A, SLC1A7, SLC24A2, SLC38A7, SLC8B1, SLC9B1, SMAD4, SMPD1, SNX4, SPP1, SRGN, SRRM1, SRSF5, STIL, SULT6B1, SUN2, SUPT20H, SYBU, TARBP2, TARDBP, TBX5, TCF3, TFPI2, TMEFF2, TMEM88, TNKS, TOPORS, TRMT10C, TUBB4A, UBE2D3, UBR1, USP13, VAV3, WDR91, WIPI1, WNT5A, YWHAE, ZNF385A, ZPR1

Column: NIHMS1554664-supplement-Sup_DataSet_5.xlsx-GO_ADHD-Unnamed_30
Caption: top of the list by performing an incremental enrichment analysis (Methods, see Supplementary Data 4–**5**)  Supplementary Data 5 Gene ontologies of brain disorder risk genes based on cMAGMA
Genes (166): A3GALT2, ACTR3, ACTR8, ACVR1, ADAMTS2, ADCY7, APEX1, APOB, ARL3, ARRB2, ARRDC1, ATP6V0A4, AURKB, BDKRB2, BNIP3L, CACYBP, CAMK2G, CAMKV, CASP8, CASQ2, CCL2, CDH8, CHD5, CHRM4, CLC, CLTC, CNMD, CNOT11, CNTN2, CNTNAP2, CPSF6, CREB1, CRTAM, CTNND1, CX3CR1, CXCL12, DAG1, DEPDC5, ECT2, EDN1, EIF4G3, EPAS1, EPN2, F13A1, FANCM, FBP1, FBXO7, FGFBP3, FGFR1, FXYD6, GBF1, GCNT2, GEMIN6, GMNN, GNG8, GOSR2, GPS2, HIF1A, HNRNPA2B1, HOXD10, ID3, IFNG, IGFBP7, ITCH, JADE1, KAT2A, KCNK18, KDM1B, KDM4A, KMT2D, KNG1, KNL1, LARGE1, LHX2, LPXN, MAEA, MAP3K7, MAPK3, MAS1, MB, MDGA1, MEF2C, MEN1, MIOS, MLH1, MMP8, MRPL49, MYBPH, MYC, NDE1, NDST4, NOS1, NOTCH1, NSUN3, NUP210L, ONECUT2, OR5B21, OR5T2, PARP10, PCOLCE, PCSK5, PDLIM4, PHLDB2, PIK3CA, PLCG1, PLEKHA2, PLEKHM2, POLE4, POLR2K, POLR2L, POMC, PPARGC1A, PPIF, PPP1R9B, PPP2R1A, PPP2R5C, PRKAG2, PRPF3, PSMD7, PTPRF, RAB21, RAB30, RAB6C, RCHY1, RHOBTB1, RPL27A, RPL36, RPS6KA5, SAG, SERPINF1, SIRT1, SLC25A36, SLC37A1, SLC7A13, SLC7A6, SLC9B2, SMAD3, SMAD7, SMURF2, SNAPIN, SNRPD1, SOX9, SPRY1, SREBF1, SRP72, SRSF9, SSB, STAT2, STIP1, STX16, SUPT4H1, SYT11, TBX5, THY1, TIPARP, TOPORS, TRIB2, TST, TXK, UBE2C, USP19, WNT1, WNT10B, YBX1, ZC3H8, ZNHIT6

Column: NIHMS1554664-supplement-Sup_DataSet_5.xlsx-GO_ADHD-Unnamed_31
Caption: top of the list by performing an incremental enrichment analysis (Methods, see Supplementary Data 4–**5**)  Supplementary Data 5 Gene ontologies of brain disorder risk genes based on cMAGMA
Genes (163): ABCG5, ABL1, ADGRD1, AEBP1, ALG2, AMIGO1, ANXA1, ARAP1, ARFGAP3, ART5, ASPM, ATP6V0D2, ATXN3, BBS4, BCL2, BCL6, BLM, BMP4, CADPS2, CAMTA1, CASP2, CATSPER2, CAV1, CDK5, CDKN2A, CEACAM1, CENPO, CEP41, CEP95, CHD4, CHFR, CHRM1, CHRM2, CHST12, CHST4, CNOT2, CPNE6, CREB1, DAB2, DLL4, DR1, DRD2, DUSP1, EFNA5, ELOC, EPHA4, EPS15, ERG, ESRRB, FGF20, FKBP1A, FLT3LG, FMOD, FN1, FNBP1L, GHR, GHSR, GNG12, GNG4, GOSR2, GPM6A, GTF2H1, GUCY2D, HAND2, HBA1, HCN4, HDAC1, HDAC5, HNRNPD, HOXD13, HRG, HSPA9, HSPB1, HTRA1, ILF2, IMPA1, INPP5K, IRS2, ISLR, ITGA8, KAT2B, KIFAP3, LAMTOR3, LDHD, LIN28A, LIN7C, LNPEP, LSM11, MAPK1, MCOLN1, METTL6, MMP24, MMP9, MRPL39, MYH11, MYH2, MZF1, NCKAP1L, NECTIN1, NFKB2, NGFR, NOA1, NOP2, NPAS2, NPLOC4, NPRL3, OR10J5, OR5D16, PAK1, PARK7, PCNA, PDE6G, PEX7, PICK1, PKD2L1, POLR2A, POLR2G, POLR2L, PPP2R2D, PRKACA, PRKAG3, PTBP2, RAPGEF1, RBM42, RHEBL1, RHOA, RNASEL, ROPN1B, RPLP2, SCYL1, SEPTIN4, SERPINA12, SETMAR, SF3B5, SLC25A12, SLC32A1, SLC6A5, SLC7A5, SLC9C2, SNAI1, SOX11, SPAG16, SRA1, SRP54, SRP68, SRRM1, SUPT20H, TARBP2, TEC, TFRC, TIMM50, TNFAIP3, TNRC6C, TP73, TPCN1, TUBE1, UBE2D3, VAMP8, VCPIP1, WDR19, WWP2, XPO1, YWHAE

Column: NIHMS1554664-supplement-Sup_DataSet_5.xlsx-GO_ADHD-Unnamed_32
Caption: top of the list by performing an incremental enrichment analysis (Methods, see Supplementary Data 4–**5**)  Supplementary Data 5 Gene ontologies of brain disorder risk genes based on cMAGMA
Genes (160): ACTN4, ADNP, ANKLE2, AP1M1, AQP9, AREG, ARHGEF26, ASIC2, ATP2B1, ATP5PB, ATP6V0D1, ATP8B1, AZIN2, B9D1, BBC3, BLM, CAMSAP3, CATSPER4, CCNT1, CDHR1, CELF1, CENPE, CHMP2B, CIC, CITED2, CNOT4, COL2A1, DRD3, DUS1L, ECT2, EFNB2, EGF, EP300, EPHB3, ERCC3, ESR1, EVI5, F11, FBXW11, FGFBP3, FH, FIG4, FOXA1, FOXA2, FOXO1, FURIN, GCM2, GLUL, GNG5, GPHRB, GPSM1, HBM, HDAC1, HOMER1, HOXA9, HOXB5, HSPD1, HTR3E, IFIT1, IMPA1, INHBA, ITGA5, KANSL1, KARS1, KCNIP2, KDR, KLHL12, L1TD1, LDHC, LEP, LIN28B, LRRK2, LTV1, MAK, MBIP, MCOLN1, MDK, MKNK1, MRPL17, MTMR3, MYB, MYBPC3, MYO1B, NDNF, NDUFA8, NEUROG1, NFATC4, NOC2L, NR4A3, NSUN6, NUMA1, OGN, OPRM1, OR5L2, OR5T2, P2RX5, PARP14, PASK, PATZ1, PCDHB2, PDE4D, PDE6A, PDGFRA, PENK, PIF1, PITPNM2, PITX3, PLCB1, PPID, PRPF8, PTGIS, PTPMT1, PTPN11, RAB10, RAB7A, RAC1, RASSF2, RBPMS, RER1, RGS19, RNF152, RPA2, RPL38, RPS27, RTN4, SAFB2, SALL1, SAMD4B, SATB2, SETD2, SLC24A4, SLC43A2, SLC9B1, SOD1, SREBF1, SRSF9, STOX1, SUDS3, SYF2, TAB1, TAF12, TAF1C, TAF6, TGFBR2, TRIB2, TSC2, UBE3A, UCHL5, UNK, USP42, VAV3, WFS1, WNT1, WNT5A, YOD1, YTHDF2, YWHAE, ZBTB7B, ZMAT4, ZNF830

Column: NIHMS1554664-supplement-Sup_DataSet_5.xlsx-GO_ADHD-Unnamed_33
Caption: top of the list by performing an incremental enrichment analysis (Methods, see Supplementary Data 4–**5**)  Supplementary Data 5 Gene ontologies of brain disorder risk genes based on cMAGMA
Genes (155): AKAP6, AKT1, AP1M2, ARHGEF7, ARID1A, ASPN, ATP1B1, ATP5F1E, ATXN3, AVPR1A, BCL6, BHLHE41, BLMH, BOLL, BRD7, CCDC102A, CCT7, CDH9, CDK5, CENPS-CORT, CEP89, CHD4, CHN1, CHRM5, CHST9, CNOT10, CRELD1, CRNKL1, CTSC, DAPK3, DDX1, DYNC1I2, E2F1, EEF1D, ENY2, EP300, EPS15, ETFDH, ETS1, EXOC1, FBXO28, FOXO3, GBA1, GLP1R, GNA14, GNG12, GRIA1, GRK7, GSK3A, GTSE1, HBE1, HIF1A, HLTF, HOXC11, HSH2D, HTR3D, IFITM3, IHH, INO80, IQGAP1, ITGB2, ITPKA, KAT2B, KCNK2, KCNMB2, KNTC1, LEPR, LSM14A, LSM6, MAN2C1, MAP1LC3A, MAS1, MBD1, MED1, MEF2C, MNX1, MRPL10, MTIF2, MYB, MYH10, NDN, NME5, NPC1, NR2E1, NRDE2, NRP2, NSF, ONECUT2, OR10H1, OR4E2, ORC1, P2RX7, PARN, PARP15, PDE6B, PDZK1, PICALM, PIK3R1, PIM1, POFUT4, POLR2A, POLR3C, PPARD, PPP2R3C, PPP3CA, PRKAA1, PRKACA, PRKD1, PROC, PSMA2, PSMC5, PTPN2, PTPRS, RAC1, RAP1A, RHOA, RIPK2, RNF168, RNF7, RNLS, RPL37A, RPL4, SCN5A, SERINC2, SETD3, SHH, SIDT2, SLC17A7, SLC30A3, SLC6A4, SLC9B2, SMO, SNAP23, SND1, SNRPE, SOX9, SRSF7, SYNCRIP, SZT2, TCIRG1, TEKT1, THBS1, THRB, TNN, TRMT9B, TRPM7, TSLIG3A, TUBA3D, UNC119, USP19, USP4, USP7, VANGL2, VAV3, YWHAE

Column: NIHMS1554664-supplement-Sup_DataSet_5.xlsx-GO_ADHD-Unnamed_34
Caption: top of the list by performing an incremental enrichment analysis (Methods, see Supplementary Data 4–**5**)  Supplementary Data 5 Gene ontologies of brain disorder risk genes based on cMAGMA
Genes (155): ABCG8, ABL1, ACADM, ACTR2, ADA, ADD2, ADGRB1, ADGRE2, ADGRG6, AKTIP, ANXA1, ARPC1B, ATG16L1, B3GAT3, BARD1, BAX, BMP4, BNIP3L, BSN, CA7, CALCA, CAPN3, CARD11, CAT, CCDC42, CCT8L2, CDC42, CDK6, CEP164, CHST4, CIB1, CLK2, CNOT7, COL1A1, CTLA4, CTNNB1, CTSZ, CXXC1, DNM1L, DNMT3A, E2F8, EDN1, EEF2, EGR1, EIF2D, EIF2S1, ELAPOR1, EPC1, EPHA4, ERN1, FAT4, FHL5, GAL3ST2, GAL3ST4, GLI1, GNAO1, GNAQ, GNAT2, GNG5, HBG1, HCN3, HDAC1, HEYL, HYAL3, IFT122, IGF2BP3, ING2, KAT2A, KCNMB4, KLHL18, KMT5A, LEO1, LIPA, LLGL1, LRP2, LRP4, MAGI2, MAN1A1, MAP2, MAP2K1, MAPK3, MAPK8, MAPKAP1, MBNL1, METRN, MKKS, MRPL55, MRS2, MTHFR, MYO7A, NASP, NBR1, NFATC2, NFE2L2, NKX2-1, NOTUM, NTM, OLA1, OPRD1, OR10H1, OR5H6, OVOL2, PCDHB3, PDE4D, PDPK1, PGR, PHF2, PIAS2, PICK1, PIN1, PLCB2, POU4F3, PPAT, PPM1B, PRKACA, PRKAR2A, PSEN2, PSMD3, PUM3, RAC1, RDH10, RGCC, RHOA, RPF1, RPL10A, RPS6KA1, RTEL1, RTN4, S100A13, SAR1A, SATB2, SIRT4, SIRT7, SLC1A6, SLC25A22, SLC2A4RG, SLC4A2, SLU7, SMARCA2, SMARCA4, SRP72, STUB1, SUDS3, TBX20, THY1, TMEFF2, TNKS, TPM3, TWIST1, TYRO3, USP17L2, USP33, UTRN, WBP4, WRAP53

Column: NIHMS1554664-supplement-Sup_DataSet_5.xlsx-GO_ADHD-Unnamed_35
Caption: top of the list by performing an incremental enrichment analysis (Methods, see Supplementary Data 4–**5**)  Supplementary Data 5 Gene ontologies of brain disorder risk genes based on cMAGMA
Genes (148): ABCA12, ABL1, ACAD9, ADARB1, ADCY2, ADIPOQ, AGR2, AKT2, ANK2, ANK3, APOL2, ARFIP2, ARRDC3, ATF4, AURKA, BCL10, BIRC5, BOD1, CARF, CDK12, CDKN2AIP, CENPL, CEP72, CFAP418, CGN, CHMP5, CITED2, CLIC4, COL5A1, COL7A1, CORO1A, CRX, CTSC, DAG1, DCLK2, DENND1A, DHODH, DLG1, DNM2, EGR1, EPHB2, EZR, FCGR2A, FGF9, FMOD, GALNT2, GDNF, GIGYF2, GINS2, GLI3, GMNN, GNAI2, GNAS, GNG7, GOLGA2, GRHL2, GRIK2, HBD, HCN1, HDAC1, HMGA2, HNRNPD, IGF2R, INO80, IPO13, IQCF1, IQGAP2, KCNJ11, LHCGR, LIF, LZTS3, MAPT, MMRN1, MRPL16, MYO15A, NAA35, NDE1, NDST3, NEK6, NEUROD4, NLN, NMT1, NR2E1, NR5A1, NUDT7, OPCML, OR5K2, OSTN, PARP10, PCDHB5, PCM1, PHB2, PITPNM1, PLCD1, PNPT1, PPIF, PRKCA, PRKCD, PRPF3, PSENEN, PSMD11, PSME4, PTGER1, PTN, RAC2, RBL1, RETREG1, RHEB, RPLP2, RPS28, RPS5, RXFP2, SETD1A, SFPQ, SIRT6, SLC17A8, SLC22A4, SLC25A23, SLC2A1, SLC39A10, SLC7A13, SMU1, SMYD3, SNRNP70, SNRPD1, SPRED2, STBD1, STN1, STRBP, SULF1, TAF12, TBR1, TBX3, TBX5, TMEM9, TNFAIP3, TNR, TP53, TSG101, TWIST1, USP10, VTN, WFIKKN1, WNT4, WWC1, ZACN, ZC3H12A, ZNHIT6

Column: NIHMS1554664-supplement-Sup_DataSet_5.xlsx-GO_ADHD-Unnamed_36
Caption: top of the list by performing an incremental enrichment analysis (Methods, see Supplementary Data 4–**5**)  Supplementary Data 5 Gene ontologies of brain disorder risk genes based on cMAGMA
Genes (141): AFM, AHI1, ANKRD54, ANO7, ARL8B, ARRB1, ATP6V0E2, BARHL1, BAZ2B, BCL2, BDNF, BMP4, BMPR2, C1QTNF12, CALM1, CAV1, CDC73, CDK5, CDKN1C, CEP70, CHUK, CLASP1, CLU, CNOT3, CNTN2, COG6, DBP, DDX39A, DNM1L, DNM2, DRD3, DUS2, E2F8, EGF, EIF6, EMILIN1, ESRRB, FBXL5, FBXO32, FOXN4, GALNT1, GALNT13, GATA4, GATA5, GCG, GLE1, GNA13, GNAT3, GORASP1, GRK4, HBB, HNRNPC, HOXB2, HOXD13, HTR3A, ICA1L, INHBA, KAT2B, KCTD17, KIF14, LAMTOR1, LETM1, LHX2, LIF, LRP2, LYPLA1, MAPK3, MAPK8, MAVS, MEF2C, METAP2, MIF, MOCS2, MPPE1, MRPL58, MSI1, MST1, MYH7B, MYL3, MYO10, NAA50, NCOA1, NLRC4, NOA1, NPR3, NR2E1, NSG1, NVL, OSBPL9, P2RX2, P2RX7, PAK1, PCDHB6, PHF10, PIK3R1, PLCE1, PLCG2, POLR2L, PTBP2, PTPN23, RABL2B, RAD21, RBL2, RDH13, ROBO1, RPA1, RPS27, RRP1B, SDF2L1, SETD4, SF3A2, SF3B5, SFPQ, SH3GL2, SHH, SIRT2, SIRT5, SLC1A5, SLC22A5, SLC36A4, SND1, SPAG16, SPC24, SPP1, SSB, STX4, TBX20, TECTA, TGFB2, TOB1, TRAF4, TRIAP1, TST, TXNRD2, UBTF, USP5, VAV3, VEGFA, WDR59, WFS1, YWHAE

Column: NIHMS1554664-supplement-Sup_DataSet_5.xlsx-GO_ADHD-Unnamed_37
Caption: top of the list by performing an incremental enrichment analysis (Methods, see Supplementary Data 4–**5**)  Supplementary Data 5 Gene ontologies of brain disorder risk genes based on cMAGMA
Genes (138): ABCA5, ACTG2, ADAD1, ADCY10, ALMS1, ANK3, AP4B1, APOB, APOH, APP, APPL2, ATP6V0A4, ATP6V1B1, BCL2, BLOC1S1, BMPR2, CATSPERD, CCNK, CD40, CHCHD5, CNEP1R1, COL4A2, CPEB3, CPT1A, DAG1, DHX36, DPYD, DUSP26, EEF1AKMT2, EGLN2, EIF3I, ELL3, ESRP2, EXTL2, FAM162A, FEZF1, FGF2, FMN2, FN1, FNTA, GAR1, GNA11, GNG10, GNG5, GPD1L, GUCA1C, H2AJ, HDAC1, HEY1, HEY2, HMOX1, HNRNPA1L2, HRC, HSP90AA1, IFIT1, IQSEC3, ITGAV, ITPR2, IVNS1ABP, KCNA1, KIF22, LHX6, LRP1, LRPAP1, MAP2K2, MEF2C, MEN1, MGP, MMP7, MRPL36, NAF1, NBN, NDST2, NEURL1, NFKBID, NOS1, NPRL3, NR5A1, NSG2, NSMF, NTRK3, NUP43, PAK1, PCBP4, PCDHB7, PDE4D, PDIA2, PGP, PIAS2, PIK3R1, PIWIL1, PLG, PNPT1, POLR2A, POSTN, PPP1R3C, PPT1, PRKCI, PRPF8, PSMC3, PSMD9, RAB21, ROBO2, ROCK2, RPL5, RUNX2, SENP6, SIRT1, SLC19A1, SLC22A12, SLC25A18, SMARCD3, SOX11, SOX9, SRF, SUGT1, TBC1D12, TBX15, TERF2, TFEC, TIMM50, TIRAP, TNKS, TOMM40, TP53RK, TRAF4, TRIB2, TRIM28, TRIM32, TRIM63, TRPC1, TSG101, USP22, VAMP8, WDR83, WHRN, WNT11, WNT5A

Column: NIHMS1554664-supplement-Sup_DataSet_5.xlsx-GO_ADHD-Unnamed_38
Caption: top of the list by performing an incremental enrichment analysis (Methods, see Supplementary Data 4–**5**)  Supplementary Data 5 Gene ontologies of brain disorder risk genes based on cMAGMA
Genes (134): ABL2, ACADSB, ACTL6A, ADAMTS9, ADCY5, AGO2, AP5S1, APOA2, ARFGEF2, ASAP1, ASIC3, ATF2, ATP5IF1, AVP, BANP, BAX, BECN1, BHLHE40, CACNA1S, CADM2, CATSPER1, CAV1, CBL, CCNT2, CD151, CD209, CEBPA, CFL1, CILK1, CMA1, COL12A1, CRISPLD2, CXCL12, DMRT1, DMTN, DMXL1, DNAJC25-GNG10, DSG1, ELL, ENY2, EPHA4, EPHA7, GATA5, GNAI2, GNAT1, GNMT, GOLGA2, HASPIN, HCN1, HEY2, HMBOX1, HOMER1, IFNB1, IFT20, ITGA1, ITGA7, KAT2B, KLHL26, KLHL29, KMT2B, LHCGR, LSM1, MAP1B, MAP2K7, MAPK1, MAPK8, MEN1, MKKS, MRPL13, MS4A2, MTIF2, MYO3A, MZF1, NDRG1, NEK2, NLGN1, NLK, NOA1, NOS3, NRF1, ORC6, OVOL2, PAK1, PANK2, PARN, PCDHB15, PCNA, PDCD2, PDE9A, PLAU, PLCZ1, PPARA, PRKAA1, PRKRA, RABL2B, RBFOX2, REM1, ROBO2, RPL11, RPL37A, SAP18, SCAMP1, SCCPDH, SERINC4, SETD2, SETDB2, SHROOM1, SIN3A, SLC1A2, SLC25A20, SMAD4, SNRPB2, SOX9, STRN4, STXBP1, STYX, TIMM17A, TIPIN, TMED5, TMEM165, TOLLIP, TRIM8, TRPC3, TTBK2, TULP1, TXNDC12, UBE3A, URM1, USP4, UTRN, VEGFC, WNT1, WNT3, YEATS4
